Gene lists read by software from the paper's tables and supplementary files (Rummagene). Names were converted to human gene symbols, whatever the organism studied; row order is not kept.

Genes (39): ALPP MAGEA4 MPPED2 WDR72 IDO1 ATOH8 FOXC2 SPOCK3 ADGRE1 GPM6A RAB39A B3GALT5 GATA2 PLEKHG4B ADAM28 KCNH4 FAT3 FAM133A CFHR3 HOXD13 CACNG8 C16orf54 HOXD10 NKX2-5 CSAG3 ZNF556 HOXD11 MMP13 RTP3 ACY3 CFI LHX9 ALPG RHEX INHBB PLCXD3 FBP2 TERT PTGIS
Column: 41598_2024_67808_MOESM1_ESM.pdf-20-Ensembl_ID; 41598_2024_67808_MOESM1_ESM.pdf-20-HGNC_symbol

Genes (44): OLR1 RIMBP3 VTCN1 AMTN GNG4 IGF2BP1 HOXB13 PCDHB8 FOXB1 SLC5A12 IGSF10 FGF13 PCDH10 SPP1 MUC4 DMBX1 IGFBPL1 MYEOV BMP3 NUP210 CDH18 SPTA1 GBP4 TMEM52B SERPINA1 ZBP1 HOXB9 GDF6 NKX6-1 SP5 CLDN3 SMAD6 KLHDC7A ADD2 PIGR PDX1 EXOC3L4 AIM2 PCDHB11 SIX1 PCDHB12 GPR158 HOXA13 KRTAP4-1
Column: 41598_2024_67808_MOESM1_ESM.pdf-21-ENSG00000055813; 41598_2024_67808_MOESM1_ESM.pdf-21-CCDC85A

Genes (44): SLCO1B3 SLCO6A1 PRAME TAS2R38 DRD1 FOXG1 ZIC5 PTN HHEX SIX2 HLA-DRA RGS6 STK31 HNF4G TMEM270 ACSL5 HOXD1 LHX1 CD200R1L GLRA3 SCN3A CGB5 NLRP3 CLDN24 HOXD9 CYP26A1 CRYBA2 ONECUT2 TMPRSS2 CLEC12A RAB19 DGKB ZIC2 RGS7 MPPED1 TGM2 THSD7B CPZ RGL3 SAA4 PODXL SNCAIP GBP7 TMPRSS3
Column: 41598_2024_67808_MOESM1_ESM.pdf-22-ENSG00000115468; 41598_2024_67808_MOESM1_ESM.pdf-22-EFHD1

Genes (43): IQSEC3 NR5A2 SYT13 DMRT2 PCDHB16 ERBB4 AVPR2 PLAAT3 CATSPER1 ALOX5 RELN GNAZ FOXF1 BST2 OR2B6 PCDHGB1 KLRC2 TCF24 NR2E1 MAB21L1 ELMO1 RASGRF1 IGFBP3 CDH5 CDH2 GRAMD1B TLCD3B TMEM71 RYR2 MAFA CD69 ADAMTS16 SHH PRKAR2B RIMS1 TSBP1 PCDHB9 GABRA3 MUC16 PPP1R9A MGAT5B CGB8 ANKRD30B
Column: 41598_2024_67808_MOESM1_ESM.pdf-23-ENSG00000169994; 41598_2024_67808_MOESM1_ESM.pdf-23-MYO7B

Genes (43): PAX5 PCDHB2 VWA5B2 TOX PRR18 PCDHB13 FOXF2 OR2T8 ZIC4 MSR1 CCRL2 IL1RAPL2 HHIPL2 IGFBP1 FRMD3 VAX1 RTBDN NBEA FUT9 KCNQ1 LHX6 IL7R P2RY6 SUSD2 SAA2 PCDHB10 ZIC1 SCGB1A1 TNFRSF9 EDIL3 IL12RB1 SOWAHA NXPH2 TTC6 TRIM58 SNAP91 BOLL KCNT2 CFAP161 CLEC17A PDZK1 WNK2 MB
Column: 41598_2024_67808_MOESM1_ESM.pdf-24-ENSG00000145248; 41598_2024_67808_MOESM1_ESM.pdf-24-SLC10A4

Genes (43): TMEM255A ODAD2 EMID1 NPR1 TRPM2 SLFN12L KIAA0319 NLGN4X PRTG SEMA3A EN2 SLC30A3 POU4F1 EBI3 FOXA1 KHDC1L ASB18 SUN3 ANK1 HOXD4 TSPAN2 TBX4 EPHA6 HTRA3 PCDHGB2 FSTL5 RARB ERICH3 HOXA11 TMEM130 GRIA2 SUSD3 NEURL3 FAM178B SHISA2 AOC1 PACSIN1 ITGAD B3GNT7 DUSP9 COLEC11 DLEU7 SLFN14
Column: 41598_2024_67808_MOESM1_ESM.pdf-25-ENSG00000124191

Genes (44): KHDC1L KIAA0319 SLFN14 TMEM255A EPHA6 HTRA3 SEMA3A DLEU7 ANK1 FAM178B RARB NLGN4X PCDHGB2 EN2 HOXA11 H3C2 POU4F1 SLC30A3 SHISA2 B3GNT7 FSTL5 ITGAD TBX4 TRPM2 PRTG PACSIN1 TSPAN2 EMID1 ERICH3 ODAD2 TMEM130 FOXA1 EBI3 SUSD3 GRIA2 NEURL3 NPR1 SUN3 SLFN12L ASB18 AOC1 HOXD4 COLEC11 DUSP9
Column: 41598_2024_67808_MOESM1_ESM.pdf-25-TOX2

Genes (44): KRT81 ANKRD1 PLAAT4 P2RX5 CCL5 VIT PI16 DNAJC22 LCP1 PAX6 C1QL1 SYT16 LONRF3 ICAM1 ERP27 APOL3 TRIM55 DAGLA BIRC3 CYTH4 PLCL1 OR2W3 PIWIL2 SEMA6B FAM181B ALDH3B1 PDGFD B4GALNT1 HOXB8 ADRA1B TFEC C7orf78 ELOVL2 FLI1 SIM2 ABO SORCS2 GPR17 PCDHB7 NTRK2 ACBD7 CD38 GRIN2D TNFAIP2
Column: 41598_2024_67808_MOESM1_ESM.pdf-26-ENSG00000121005

Genes (43): VIT PAX6 APOL3 P2RX5 LCP1 GRIN2D ACBD7 CYTH4 PLCL1 ICAM1 BIRC3 B4GALNT1 DAGLA FLI1 SORCS2 OR2W3 TFEC ADRA1B HOXB8 CCL5 PLAAT4 TRIM55 SIM2 ELOVL2 C1QL1 SEMA6B NTRK2 PCDHB7 ANKRD1 GPR17 FAM181B PI16 DNAJC22 CD38 ALDH3B1 ABO PIWIL2 SYT16 ERP27 KRT81 LONRF3 PDGFD TNFAIP2
Column: 41598_2024_67808_MOESM1_ESM.pdf-26-CRISPLD1

Genes (43): EPHA3 PLAT GRM5 SDK1 GDA MANEAL TMEM169 H2AC4 TLCD4 HHIP RCSD1 RHOBTB3 MNX1 LGALS9 PCDHB14 PALM3 FBXO43 SYT15 KLHL4 COL28A1 ZNF114 PEG10 ABCG5 PTPRH ABCA13 OXTR SEC14L4 SVEP1 TSPAN12 ASB2 CD74 MCIDAS GPRC5B ERAP2 EPHB2 SYNM LRP1B ESAM BCL2L14 SYT15B ILDR2 CYP24A1 CFAP91
Column: 41598_2024_67808_MOESM1_ESM.pdf-27-ENSG00000182621

Genes (43): GPRC5B MNX1 ILDR2 MCIDAS PALM3 SYT15 ERAP2 COL28A1 ABCG5 CYP24A1 H2AC4 GDA EPHB2 FBXO43 LRP1B HHIP MANEAL ASB2 KLHL4 ZNF114 PEG10 SVEP1 GRM5 TLCD4 RHOBTB3 SEC14L4 NPBWR1 TMEM169 EPHA3 TSPAN12 PLAT BCL2L14 ABCA13 LGALS9 CFAP91 RCSD1 SYNM OXTR PTPRH PCDHB14 CD74 SDK1 ESAM
Column: 41598_2024_67808_MOESM1_ESM.pdf-27-PLCB1

Genes (43): RADIL ENHO PCDHGA4 SLC16A12 HPDL NTN3 RPRM CCN6 MYLK2 NKX3-1 MYO5C SLC29A3 SOX30 JADE2 SAPCD2 TMEM156 FIBCD1 SEZ6 KBTBD11 GBX2 TRMT9B SECTM1 NRGN SGCE PTGES3L NXNL2 CYP19A1 ASB9 SEMA3D LIF ZFHX4 APOL1 NALCN CBY2 DGKG ENKUR RNFT2 ADGRE5 ANXA2R NPTXR TBX1 SELL FZD9
Column: 41598_2024_67808_MOESM1_ESM.pdf-28-ENSG00000136327; 41598_2024_67808_MOESM1_ESM.pdf-28-NKX2-8

Genes (44): SUCNR1 CTSS SEMA3B RP1L1 SLC8A1 TXNDC2 ITGB2 CDKN2C ELFN2 MYPN C1QTNF2 SCN5A TNS3 DPYD H2BC17 CCNJL GLP2R CPNE5 SYT12 FYB1 CAMK2N2 GATA6 KYNU DHRS2 CGAS UNC13D HOXB7 KCNA7 CILP2 MESP1 AHRR HOXB6 PCDHGA1 LYPD1 LIMS2 FIGNL2 HSD17B3 TET1 EPB41L1 DNAH5 GPR160 CRACR2A HECW2 ATP2A3
Column: 41598_2024_67808_MOESM1_ESM.pdf-29-ENSG00000124839; 41598_2024_67808_MOESM1_ESM.pdf-29-RAB17

Genes (43): DISP2 TMEM145 ADAM22 PKN1 UNC5C DOK7 ITPKA SOAT2 NRIP3 KIF20A HENMT1 SLC15A3 FOXL1 ATP6V0A4 FAM222A ATP6V1B1 PCDHGA5 DIPK1B GPRC5A MEST KIF5C RASL10A PPM1H H3C8 PLCE1 PKD1L1 FAM20C RTP4 CCDC87 ZFPM2 CSF1R DLX6 SPOCK1 RNF224 PTPRJ GAREM2 MEGF6 FREY1 CCN3 EPS8 STOX1 ABCD1 CPLX1
Column: 41598_2024_67808_MOESM1_ESM.pdf-30-ENSG00000183688

Genes (42): ZFPM2 CPLX1 KIF5C UNC5C H3C8 CCDC87 MEGF6 GAREM2 SPOCK1 NRIP3 RTP4 FOXL1 RASL10A STOX1 FAM20C ATP6V1B1 ADAM22 CSF1R PKD1L1 KIF20A DISP2 FREY1 MEST GPRC5A PPM1H SOAT2 DIPK1B PLCE1 FAM222A DOK7 SLC15A3 DLX6 HENMT1 EPS8 TMEM145 PCDHGA5 ABCD1 ATP6V0A4 ITPKA PKN1 PTPRJ RNF224
Column: 41598_2024_67808_MOESM1_ESM.pdf-30-RFLNB

Genes (44): ID2 SLC60A1 IL12A PAX9 AKT3 CSF1 DDN IRF1 TIGD7 GPR39 DLX4 DEPP1 SLC34A3 C1orf226 DDAH1 RASGRF2 ZNF620 ARHGDIB CYBA RASSF4 ACSBG2 GTSE1 ZSWIM5 LMNB1 BANK1 ARHGAP33 AKAP5 GPR137C CD163L1 SHOC1 NOS1AP RIBC2 LIFR FAT4 TBC1D10C GPR156 LRFN4 GFI1 KCNN4 CDH23 CHRNA5 CFAP52 GPR19 CFAP210
Column: 41598_2024_67808_MOESM1_ESM.pdf-31-ENSG00000099282; 41598_2024_67808_MOESM1_ESM.pdf-31-TSPAN15

Genes (42): E2F2 HPD DMC1 AURKA NCEH1 SYCP2 MAMDC2 SHROOM1 PTPRR PCDHB15 KIF2C BMF GNGT1 NDC80 SLC16A14 TPX2 CDC42EP3 SYTL3 CENPF C2 CAGE1 MAPK8IP1 DISC1 ELAPOR1 FOXM1 MYBL1 E2F1 KRT18 NEK2 MDK WNK4 SCUBE3 H2BC9 WFDC3 NEDD9 ID3 CLCN4 PTPRB ASF1B MAST1 MTARC2 PSMB9
Column: 41598_2024_67808_MOESM1_ESM.pdf-32-ENSG00000119888; 41598_2024_67808_MOESM1_ESM.pdf-32-EPCAM

Genes (44): UBE2S ENO2 GPR146 STAT5A H3C10 CENPV PILRB KIF18B SPC25 RUMY3 TROAP PCDHGA6 KIF18A ELAVL2 CDKN3 KIF4A ZFP37 LBH DRC10 NUF2 SPAG5 ACOT4 MKI67 SP4 SNX10 H2AC11 SERTAD4 DENND3 DRC9 CHST14 CIT KAZALD1 WNT7B IGFBP6 MNS1 TRAM2 MERTK NR4A1 CIP2A CDC20 ANGPT4 MYBL2 CABLES1 LY6K
Column: 41598_2024_67808_MOESM1_ESM.pdf-33-ENSG00000138678; 41598_2024_67808_MOESM1_ESM.pdf-33-GPAT3

Genes (42): PFKFB3 USP11 ACOT11 KIF11 JRK KANK2 TTC34 CDCA3 ATAD2 HMMR SACK1D RUMY1 CELSR3 IQCJ-SCHIP1 APOLD1 MCM2 CEP55 CNTRL GCNT1 SCCPDH NUSAP1 PITX1 PHF19 ANLN HJURP UNC93B1 SAMD15 GAS2L3 MMP11 ESPL1 DNAH11 DNM1 CDCA8 ACOT1 TIGD1 LRRC20 SLC41A2 CDC25C PSRC1 GVQW3 STMN3 UBE2C
Column: 41598_2024_67808_MOESM1_ESM.pdf-34-ENSG00000182957

Genes (43): CNTRL UBE2C DNAH11 GAS2L3 ACOT11 GCNT1 ESPL1 CDCA3 APOLD1 HJURP JRK MMP11 RUMY1 PITX1 ATAD2 CDC25C NUSAP1 CEP55 SACK1D TIGD1 USP11 MCM2 TTC34 PSRC1 KIF11 SCCPDH CDCA8 KANK2 UNC93B1 PFKFB3 HMMR DNM1 ACOT1 F8A1 STMN3 LRRC20 ANLN PHF19 GVQW3 CELSR3 SAMD15 IQCJ-SCHIP1 SLC41A2
Column: 41598_2024_67808_MOESM1_ESM.pdf-34-SPATA13

Genes (44): RHPN2 TOP2A IL15RA PCDHGB3 KIF7 KHDC1 KIFC1 HOXA3 LRRC61 RGPD2 KIF15 DEFB131B PLK1 CDCA5 WDR88 LBX2 SMC4 FOXE1 AGMAT HMGN2 SUSD1 SARM1 NMI NOSTRIN ZNF367 BIRC5 GSDMD SLC46A1 PLD6 PSMB10 CENPM ACRV1 LDB3 RUMY4 CCNB2 CDCA7L HLTF ARHGEF17 FBXO5 TMEM191C FAM151A TAPBPL USP13 ASPM
Column: 41598_2024_67808_MOESM1_ESM.pdf-35-ENSG00000092853; 41598_2024_67808_MOESM1_ESM.pdf-35-CLSPN

Genes (44): TK1 PSIP1 RPL39L BUB1 ZWINT RUMY2 PRC1 TEX22 CCNE2 NCAPD2 UHRF1 THEM6 PIF1 GINS1 SPDL1 AFAP1 ZNF519 ERN2 AKR1E2 QSOX2 BSN CENPE XRCC2 LNP1 FAM111B KIF14 SP140L HMGB2 B4GALT5 DLGAP5 NCAPH PCLAF TRIM59 CHST7 ZBTB12 DEPDC1 RAD51AP1 AOPEP PIMREG KIF23 TTK AURKB SMC2 TICRR
Column: 41598_2024_67808_MOESM1_ESM.pdf-36-ENSG00000111291; 41598_2024_67808_MOESM1_ESM.pdf-36-GPRC5D

Genes (43): HIVEP3 SORBS1 CHKA MYOT C21orf58 SIX4 BUB1B BTN3A2 CCNB1 STIL NMNAT2 PTCH1 BAG2 CAP2 APIP B3GALNT1 ARHGAP11A MED30 ECT2 FUT8 SYNJ2 TOE1 NUP155 FOXRED2 OIP5 TSPYL4 HSD17B6 ULBP2 FOXD2 NEIL3 UCP3 ARHGAP45 HAUS8 ABHD11 XNDC1N CENPA WDR62 DYNC2I2 GOLM1 CCNF DSN1 MTBP PIERCE1
Column: 41598_2024_67808_MOESM1_ESM.pdf-37-ENSG00000120334

Genes (42): MTBP APIP C21orf58 MED30 MYOT CHKA BTN3A2 BUB1B HAUS8 PIERCE1 CAP2 ULBP2 ECT2 PTCH1 WDR62 SORBS1 NUP155 DYNC2I2 GOLM1 STIL B3GALNT1 ARHGAP45 TOE1 HSD17B6 UCP3 NEIL3 CCNF SYNJ2 TSPYL4 ARHGAP11A HIVEP3 FOXRED2 SIX4 CCNB1 FUT8 DSN1 FOXD2 BAG2 NMNAT2 OIP5 ABHD11 CENPA
Column: 41598_2024_67808_MOESM1_ESM.pdf-37-CENPL

Genes (44): EDARADD NCAPG2 TMPO HOXA4 PKD2L2 RECQL4 ZBED8 H2AZ2 AIFM2 MTCP1 CCDC34 HAUS7 ATP1B1 PLPP2 TAF1A PKN3 SPINDOC ODF2 MCM4 CCNA2 TGOLN2 LEKR1 ZNF594 DDX11 INCENP ITFG2 UBE2T LMNB2 POGLUT3 STMN1 FZD4 ATF7IP2 GNA12 CMTM1 SCHIP1 ANKMY2 ODAD4 FRMD5 NRM CARNS1 KIAA1614 STYK1 ITPRIPL2 PYCR3
Column: 41598_2024_67808_MOESM1_ESM.pdf-38-ENSG00000284512; 41598_2024_67808_MOESM1_ESM.pdf-38-Unnamed_0

Genes (44): DIS3L ZBTB46 CKLF EXO5 BORA ZNF639 CLCN2 IFT122 TOMM34 TCIRG1 PRIM2 RAVER1 INAFM2 STARD3NL FAM13B TENT5A PATZ1 NEMP2 PPT1 C9orf43 ZNF530 SKIL CENPU BRAT1 DAP ZNF92 TGIF2 TEAD4 SLC26A2 TIPE1 DEK DCAF4 TACC3 SLC9A8 DNAAF8 MID1 TONSL SNX8 MPHOSPH9 IQCE KNL1 CEP70 NAA40 ING3
Column: 41598_2024_67808_MOESM1_ESM.pdf-39-ENSG00000001036; 41598_2024_67808_MOESM1_ESM.pdf-39-FUCA2

Genes (44): POLE3 CLVS1 ZNF559 DROSHA COLGALT1 GLIPR1 TMEM39B NR6A1 CYB5R5 CPNE1 NUP214 B3GALT9 DZIP3 SPDYE1 PMCH MED27 EIF5A2 NASP ACOT2 ANKRD10 PHF2 RACGAP1 FAM50B ANP32E RMI1 MB21D2 KNSTRN ZNF782 PAXX USP1 TMEM14A ZBTB26 RPA3 TCTN2 TRAF2 PARP1 IQGAP3 SGO2 TEDC1 CASP2 MTCL2 CNN3 C2CD3 STK32C
Column: 41598_2024_67808_MOESM1_ESM.pdf-40-ENSG00000166508; 41598_2024_67808_MOESM1_ESM.pdf-40-MCM7

Genes (44): RFXAP SEPHS1 PDPR DYNLT2 RPRD1B SLC2A4RG GLE1 PRXL2C FASTKD3 DGKD FOXK1 SRGAP1 KIF20B HOXA10 MAGOHB LRRC45 FAM186B CTDSPL2 EXOC6 RAD21 FBXL14 CEP72 ELOVL5 CASP8 VAMP1 TMEM39A SMIM10L1 ZNF169 FANCC PABIR3 TMEM201 LANCL2 TPRN TOPBP1 CD47 SPATA24 TMEM185B DNAL1 BRD3 ARRDC2 EXOSC2 MRPL53 PROCA1 ZHX2
Column: 41598_2024_67808_MOESM1_ESM.pdf-41-ENSG00000198887; 41598_2024_67808_MOESM1_ESM.pdf-41-SMC5

Genes (44): SPATA31H1 RPS17 MPHOSPH6 EMSY EIF3L SLC20A2 ZFP36L1 USP42 EEF1A1 LIAS SLC67A1 LTB4R2 SFMBT1 POU2F1 NDUFAF1 DHX35 RPL15 QDPR NAB2 RPL12 SCOC CENPN WDR41 SHC1 MYC EIF4B NRBP2 GUSB MAP4 TMEM80 SAMD11 RAB10 LENG9 RPL18 LDAF1 BCOR LDB1 DNAJB9 RAB18 TMEM250 GAL3ST4 ANAPC2 RPL27A MIPEP
Column: 41598_2024_67808_MOESM1_ESM.pdf-42-ENSG00000131019; 41598_2024_67808_MOESM1_ESM.pdf-42-ULBP3

Genes (44): RAB24 SACK1G RPL10 ESD MYO5A ANG ACADVL KDSR BLOC1S2 SLC5A3 TRIAP1 GLMP MOB2 ATG16L2 HSP90B1 RPS15A TRIM13 NFE2L2 ZNF277 RPSA CD81 EIF3F RPS3A ZNF561 MANF SLC5A10 ACOX3 ACOX1 RPS25 RPS13 PNPLA4 POLR1D CEBPG RPS9 PHLDB2 LAMTOR3 MICAL1 DYNLT3 TOM1L1 MAPKBP1 TBKBP1 PGAP2 FBXO25 SMIM29
Column: 41598_2024_67808_MOESM1_ESM.pdf-43-ENSG00000163682; 41598_2024_67808_MOESM1_ESM.pdf-43-RPL9

Genes (43): RPL32 FEM1B GNA15 RPS4X SH3BP5 AFF1 TDRP GID4 CRYL1 RPS18 ZNF581 MICALL1 RPL26 TRAK1 EEF2 PLTP ARLN S100A11 GAB1 MXI1 MDM2 PIGF ATP7B SARS1 HS1BP3 CES2 NUDT12 BMP2K RPS19 LONRF1 DUSP1 RPL10A OVGP1 TMEM254 ARL8B RPS28 USP53 TIGAR FBXW7 PALLD RNF170 ZNF18 TRAPPC5
Column: 41598_2024_67808_MOESM1_ESM.pdf-44-ENSG00000125691

Genes (42): NUDT12 HS1BP3 BMP2K GID4 CES2 USP53 GNA15 PLTP RPS28 EEF2 ZNF18 TDRP RPS4X ZNF581 CRYL1 S100A11 RNF170 RPL26 TMEM254 PIGF TRAPPC5 TRAK1 RPL10A MDM2 ATP7B AFF1 DUSP1 MICALL1 TIGAR SH3BP5 FEM1B LONRF1 ARL8B ARLN GAB1 MXI1 PALLD RPS18 FBXW7 RPS19 RPL32 OVGP1
Column: 41598_2024_67808_MOESM1_ESM.pdf-44-RPL23

Genes (44): METTL8 NIPAL2 RNF141 PELI1 ZNF524 SESN1 RCBTB1 LIMA1 ZNF425 ARL5A CHRNB1 TCEAL8 SIRT2 ATP6V1B2 RTN2 C21orf91 RPL4 LTB4R TAS2R5 SDC1 CBR4 FBLIM1 RPL3 KIAA0930 RPL29 RPL13A RTKN SH3BGRL3 DDIT3 ADM ADAMTSL5 PARD6G ACY1 RPL34 RPL37A HIGD1A ARSG RPL14 PLEKHA1 MKNK2 DUSP18 SESN2 DEGS1 RPL21
Column: 41598_2024_67808_MOESM1_ESM.pdf-45-ENSG00000157077; 41598_2024_67808_MOESM1_ESM.pdf-45-ZFYVE9

Genes (43): WIPI1 TMEM79 LYST PER1 ANXA3 ELOVL7 RPS27L HERPUD1 HMSD LYRM9 SLC22A15 BHLHE40 CLTB TOLLIP ZBTB7B F2RL1 KLC3 PDE8B PCBP4 IFFO2 HSPA4L PRXL2A LRRC75A ABHD6 TPT1 TMBIM1 SLC9A9 ARRDC4 MAPKAPK3 RHBDL1 DUSP7 TNFRSF25 GADD45A TIAM1 DENND2C EFNB1 SYNE4 RAB40B GSDMC FNIP2 RHOQ RAB3D GGACT
Column: 41598_2024_67808_MOESM1_ESM.pdf-46-ENSG00000108828; 41598_2024_67808_MOESM1_ESM.pdf-46-VAT1

Genes (44): CUL9 SLC22A14 KCNK6 PYGB HLA-DOB CAND2 ZNF575 ADAMTSL4 AKR1C3 ARTN SCD5 EGR1 NPAS1 CYB5R1 LACC1 DHRS1 TM7SF3 SLC22A13 STAB2 PLEKHG5 FTL PITPNM3 TMEM91 S100A6 TMEM40 GNAL EIF4EBP3 NBEAL2 DUSP8 PLB1 SH3PXD2A RAB38 KRTCAP3 S100A16 ETHE1 SAT1 C22orf23 EPHB3 TRIB3 KLF6 CA11 PLIN4 GM2A CEBPD
Column: 41598_2024_67808_MOESM1_ESM.pdf-47-ENSG00000070404; 41598_2024_67808_MOESM1_ESM.pdf-47-FSTL3

Genes (44): TMEM231 PPP1R36 ESPN ZNF154 MT2A EFNA3 PCK2 LOXL1 HSPB1 ISM1 LURAP1L AVPI1 CDKN1A SYN1 CAPN14 PITPNC1 SFN DMBT1 LGALSL HTRA1 PRCD NYAP1 RNF227 PINLYP NKD1 PKIB FHIT STAR IL18 GSTA4 TDRD6 AADAC SLC2A1 ALDH4A1 DIXDC1 KLHDC8B CDIP1 MFAP3L DST ELOVL4 DHDH TLR5 TRNP1 BEAN1
Column: 41598_2024_67808_MOESM1_ESM.pdf-48-ENSG00000171649; 41598_2024_67808_MOESM1_ESM.pdf-48-ZIK1

Genes (44): AADACL2 FKBP5 GLTP CRYM PRKX RNF125 RAPGEFL1 SHF ZNF578 VWCE S100A2 MAP1A CFAP92 TTC39A KCNJ1 RPL22L1 CARMIL3 CPEB2 GCLC ECM1 SGK2 SEMA6A RUNDC3A TREML1 SERPINB2 SLC30A1 ENDOU SERPINB5 SACK1E HES2 PCDHGA11 EXOC3L2 EDDM13 RAET1E NDRG4 SELENOW TDRD12 ALDH1A2 MT1F GSTM2 SH2D5 SCN1A PROX1 TNNI2
Column: 41598_2024_67808_MOESM1_ESM.pdf-49-ENSG00000078018; 41598_2024_67808_MOESM1_ESM.pdf-49-MAP2

Genes (43): C11orf96 RPL3L RAET1G CYP4F2 ALDH1L2 PCDHGA12 CYP2C18 TEX101 DLX5 CYGB DMKN TMEM139 ABCA12 S100A14 XKRX C2orf66 MPIG6B KRT14 RASL10B ABCG4 KLK8 VSIG10L FOLR1 SUGCT SPINK4 CD36 PLA2G7 CDC42EP5 ASPG PDE6B CPS1 KRT5 SERPINE2 KRT17 PLCD1 MLANA NEFH CHI3L2 ADTRP PRELP RORA DNAH9 SPATA18
Column: 41598_2024_67808_MOESM1_ESM.pdf-50-ENSG00000178573; 41598_2024_67808_MOESM1_ESM.pdf-50-MAF

Genes (43): TMEM45A TRPV3 PPP1R14A BBOX1 SLC7A13 MCHR1 ZNF560 ZNF750 ZPLD1 CYP27A1 SERPINB7 GAST KRTAP10-2 GJB2 ANKRD35 ADAP2 IL34 USH1G FAM25A GALM NSG1 SEMA3G P2RY1 SLAMF7 SCUBE2 NAALADL1 RENBP IL37 LRRC32 EDA RHBG RNF128 KCNK7 KLK2 CIMAP3 PLA2G4B HEPHL1 ZNF280B SLC24A3 IVL KRT16 AREG OLAH
Column: 41598_2024_67808_MOESM1_ESM.pdf-51-ENSG00000166268

Genes (44): RNF128 ADAP2 RHBG CYP27A1 ZNF560 KLK2 AREG ZNF280B ZNF750 GALM SERPINB7 NSG1 BBOX1 HEPHL1 SEMA3G SCUBE2 KRTAP10-2 EDA P2RY1 PLA2G4B RFLNA ZPLD1 NAALADL1 USH1G PPP1R14A RENBP KCNK7 IL37 GAST IVL OLAH SLC7A13 KRT16 IL34 TMEM45A SLC24A3 CIMAP3 GJB2 MCHR1 LRRC32 FAM25A TRPV3 ANKRD35 SLAMF7
Column: 41598_2024_67808_MOESM1_ESM.pdf-51-MYRFL

Genes (43): KRT10 FAM25G PRMT8 GHR SPRR5 CRYAB DNAI3 KLK1 GPR155 SMPD3 IL38 G0S2 PSORS1C2 POMC HOPX TREM2 TGM1 IRF4 IL36RN OLFML1 HTR1B AFF2 PDE1B EDA2R AHSG IL1R2 MT1X DYDC2 CSF2RB CTSK PRSS3 B3GAT1 SLC15A1 IGSF22 SPATA31F1 FETUB SPTSSB TSPAN7 SELENOP KCNE4 PAMR1 SMIM22 CA12
Column: 41598_2024_67808_MOESM1_ESM.pdf-52-ENSG00000166118; 41598_2024_67808_MOESM1_ESM.pdf-52-SPATA19

Genes (44): FADS6 IL1RN HLA-G LIPK BEX4 TMPRSS11F CSTA SOX10 TRIM72 IGFL2 SPINK5 NOS1 KPLCE ITIH5 MT1M INPP5D TMEM86A FAM180A OR7D2 ASPN NME5 TRABD2B APOE C6orf15 WFDC5 CCDC152 IGLON5 TRIM61 SERPING1 CHST1 GDNF CES5A GPX3 KCNA2 TCN1 FAM124B CES3 EGR3 FOLR3 SOD3 DAPL1 PDIA2 SPMAP2 KLK11
Column: 41598_2024_67808_MOESM1_ESM.pdf-53-ENSG00000177098; 41598_2024_67808_MOESM1_ESM.pdf-53-SCN4B

Genes (44): ADA2 PLA2G4F MUCL1 BTBD16 DACH2 ZNF454 DEFB1 KLK7 FLG HLA-DOA A2ML1 PLA2G3 SLC10A6 SMIM10L2A ALDH3B2 VSIG10L2 SLURP1 BPIFC SLC13A5 COX7A1 KRT79 SLC6A14 KRT1 LEP LIPM LIPN SHISA6 TRIM63 HSD17B14 KLK13 PNPLA1 MMP3 FAM25C ZNF662 SLC30A8 NWD2 IGFL1 SCNN1B COXFA4L2 PSORS1C1 CYSLTR2 SULT2B1 SORCS1 ZNF727
Column: 41598_2024_67808_MOESM1_ESM.pdf-54-ENSG00000094796; 41598_2024_67808_MOESM1_ESM.pdf-54-KRT31

Genes (44): LGALS7 INSYN1 ZBTB16 LGALS7B LY6G6C CASP14 SLC26A9 CPXM2 BNIPL BRINP1 PHYHIP RANBP17 SLC30A2 SBSN CDH16 KRT2 PLPP7 NLRP10 CDSN SDR9C7 APOB KRTDAP HS3ST6 NUPR1 CWH43 KRT77 CD248 DSC1 KRT6C MUC19 TMEM238L TYRP1 PKLR KRT23 CXCR1 IL33 PLA2G4D FMOD ITM2A PNLIPRP3 HEPH SFRP2 LCE1E GASK1A
Column: 41598_2024_67808_MOESM1_ESM.pdf-55-ENSG00000183273; 41598_2024_67808_MOESM1_ESM.pdf-55-CCDC60

Genes (44): PDZRN3 LCE2B MFAP5 PYDC1 LY6D CYP4F22 TCEAL7 ARG1 CLEC2A TDRD1 LCE3A AQP9 L1TD1 CARD18 S100B KRABD1 ALOX15B LCE2D LCE3D GSDMA RORC ACER1 CNTN3 SLC5A1 PLA2G2F EPHX3 GJA5 DCT PRRX1 LCE1C CHI3L1 DUSP13B LORICRIN FLG2 KPRP LCE1B IFNK LCE1F CRCT1 LCE2A LCE3E TYR FMO2 RDH12
Column: 41598_2024_67808_MOESM1_ESM.pdf-56-ENSG00000075673

Genes (42): ALOX15B RORC FMO2 LCE1C CYP4F22 ARG1 AQP9 TDRD1 LCE3D EPHX3 CHI3L1 LCE2A CARD18 LCE3E PLA2G2F FLG2 CNTN3 GJA5 TYR LCE2D RDH12 PYDC1 LY6D MFAP5 LCE3A DCT KPRP KRABD1 PRRX1 LCE2B SLC5A1 L1TD1 CRCT1 S100B CLEC2A ACER1 LCE1F GSDMA LCE1B IFNK PDZRN3 TCEAL7
Column: 41598_2024_67808_MOESM1_ESM.pdf-56-ATP12A

Genes (7): LCE6A LCE2C IGFL3 ZNF667 LCE1D MT1H MT1G
Column: 41598_2024_67808_MOESM1_ESM.pdf-57-ENSG00000186844; 41598_2024_67808_MOESM1_ESM.pdf-57-LCE1A

Genes (42): PCDHGB1 WDR72 ATOH8 NR5A2 KCNH4 CFI GATA6 NBEA TBC1D10C TRPM2 ADAM28 HOXB7 CATSPER1 C16orf54 ABCD1 SYT15 ALPP SECTM1 PLAAT3 DISP2 MMP13 RHEX SPOCK3 GBP4 IGF2BP1 EXOC3L4 THSD7B KRTAP4-1 MUC4 NUP210 IQCE ACSL5 OLR1 H2BC9 RHOBTB3 AMTN VTCN1 INHBB ALPG BIRC3 TMEM71 MAGEA4
Column: 41598_2024_67808_MOESM1_ESM.pdf-60-Ensembl_ID; 41598_2024_67808_MOESM1_ESM.pdf-60-HGNC_symbol

Genes (44): DAGLA SORCS2 TTC6 SVEP1 PHF2 SPTA1 UNC13D SUSD3 SUSD2 BOLL CCN6 EFHD1 H3C8 CCDC87 SUSD1 FAM178B B3GNT7 IL12RB1 SPP1 NEURL3 IGFBP3 GBP7 CCDC85A ANK1 TSPAN2 CFHR3 FRMD3 PIGR TAS2R38 ADD2 CLDN3 OR2B6 RGL3 LHX1 GRIN2D CDH18 LGALS9 TNFAIP2 APOL3 IRF1 ALDH3B1 TMPRSS3 SNCAIP CSAG3
Column: 41598_2024_67808_MOESM1_ESM.pdf-61-ENSG00000148942; 41598_2024_67808_MOESM1_ESM.pdf-61-SLC5A12

Genes (43): HOXA10 CAGE1 NPTXR PLCB1 FOXA1 PLCXD3 CYTH4 EDIL3 RHPN2 DUSP9 KIAA0319 MAFA TMEM255A ZIC2 ACOT4 DEPP1 PTPRH PLCL1 CCRL2 ZHX2 ZNF782 ERBB4 FOXB1 ABHD11 HOXB13 TBX1 SPATA31H1 NKX2-5 HPDL APOLD1 NXNL2 NOS1AP SIX2 GABRA3 RAB19 CASP2 CD38 MAPK8IP1 MTARC2 TSPAN12 RAB39A FGF13 HHIPL2
Column: 41598_2024_67808_MOESM1_ESM.pdf-62-ENSG00000110057; 41598_2024_67808_MOESM1_ESM.pdf-62-UNC93B1

Genes (43): ALOX5 PAX5 PLAT CELSR3 PLAAT4 BCL2L14 C1orf226 PDX1 LANCL2 ESAM P2RX5 RNF224 PDZK1 PLCE1 CD69 TBX4 MYO5C DYNLT2 H2AC11 FAM20C SOWAHA NRGN HSD17B3 GPRC5B GUSB SOAT2 TMPRSS2 ADGRE1 RGS6 TPRN DMBX1 PFKFB3 SHH TAPBPL ZBP1 APOL1 IQSEC3 OXTR SCHIP1 NR4A1 ELMO1 JRK ZNF556
Column: 41598_2024_67808_MOESM1_ESM.pdf-63-ENSG00000186732

Genes (44): SOWAHA H2AC11 DMBX1 ELMO1 SHH GPRC5B ESAM FAM20C SOAT2 PLAAT4 PFKFB3 RNF224 APOL1 TMPRSS2 NR4A1 SCHIP1 ADGRE1 IQSEC3 PAX5 PDZK1 P2RX5 CD69 MYO5C C1orf226 BCL2L14 NRGN PDX1 PLAT HSD17B3 NPBWR1 GUSB RGS6 LANCL2 JRK TBX4 ZNF556 DYNLT2 ALOX5 CELSR3 ZBP1 OXTR TAPBPL PLCE1 TPRN
Column: 41598_2024_67808_MOESM1_ESM.pdf-63-MPPED1

Genes (44): CYP26A1 SLCO6A1 PAX9 RP1L1 SLC16A14 PIWIL2 BMP3 DGKB GAREM2 DIPK1B TMEM130 WNK2 LIF ZIC5 ID3 RARB ANKRD10 IL1RAPL2 PTGIS HOXB8 PRAME KCNQ1 CEP70 MUC16 ACOT1 FAM133A CABLES1 SAMD15 AOC1 SYT12 RFLNB MEST MPPED2 EPS8 NALCN KLRC2 ANKRD1 CCL5 RASSF4 ELFN2 FOXK1 ATF7IP2 EPHA6 SAA2
Column: 41598_2024_67808_MOESM1_ESM.pdf-64-ENSG00000197980; 41598_2024_67808_MOESM1_ESM.pdf-64-LEKR1

Genes (42): MAMDC2 SARM1 DLX4 KRT81 GDA LDB3 RCSD1 PALM3 PACSIN1 ASB2 SPDYE1 LONRF3 IGFBP6 EMID1 LIMS2 STAT5A TSPAN15 NTRK2 KLHDC7A THEM6 H2BC17 HOXA4 ABO SLFN14 INAFM2 GLRA3 HTRA3 CDH23 UCP3 CGB5 EPB41L1 ULBP2 RAB17 RGPD2 NKX2-8 UNC5C SEMA3D SEC14L4 DMRT2 HOXB6 PKN1 WNT7B
Column: 41598_2024_67808_MOESM1_ESM.pdf-65-ENSG00000163449; 41598_2024_67808_MOESM1_ESM.pdf-65-TMEM169

Genes (43): MAB21L1 SLC16A12 IL15RA VIT ATP2A3 ELAPOR1 SCN5A TCIRG1 DGKG MNX1 SRGAP1 CBY2 CFAP91 CPNE5 HPD EPHA3 NLGN4X ARHGAP45 BMF GPRC5A SLC41A2 SLC15A3 FYB1 COL28A1 C7orf78 CYP24A1 SYT13 ARHGDIB SLC60A1 BANK1 FAT4 ATP6V0A4 SLC34A3 NEDD9 STK32C ACOT2 GRIA2 PDGFD ADAM22 KIF5C GFI1 TMEM145 GCNT1
Column: 41598_2024_67808_MOESM1_ESM.pdf-66-ENSG00000184371

Genes (42): STK32C VIT MNX1 GFI1 SCN5A SLC15A3 NLGN4X SYT13 GRIA2 CPNE5 MAB21L1 ARHGDIB ATP6V0A4 FAT4 BMF CBY2 ELAPOR1 SLC16A12 SLC41A2 SRGAP1 TMEM145 FYB1 NEDD9 ADAM22 HPD SLC34A3 EPHA3 TCIRG1 DGKG ACOT2 ARHGAP45 PDGFD SLC60A1 GCNT1 CFAP91 BANK1 ATP2A3 COL28A1 CYP24A1 GPRC5A IL15RA KIF5C
Column: 41598_2024_67808_MOESM1_ESM.pdf-66-CSF1

Genes (44): STMN3 MB B4GALT5 ID2 ZNF92 SLCO1B3 APIP HAUS7 TSBP1 CARNS1 MMP11 FAM50B LRP1B NMNAT2 GPR146 PSMB9 ZSWIM5 CFAP161 PPT1 ERICH3 CRISPLD1 AOPEP MDK FAM181B DRD1 FSTL5 ELOVL2 KYNU CSF1R CD74 CDH5 GPR17 SYTL3 KCNN4 TRIM55 SEMA3B TCTN2 CLEC12A PILRB CD200R1L SELL LRRC61 NR6A1 SLC46A1
Column: 41598_2024_67808_MOESM1_ESM.pdf-67-ENSG00000116039; 41598_2024_67808_MOESM1_ESM.pdf-67-ATP6V1B1

Genes (44): TMEM185B TMEM191C FUT9 HHIP PRTG KCNT2 DISC1 HECW2 ARRDC2 FAM151A CD47 TFEC ACOT11 ULBP3 RPRM MYPN SUCNR1 PTCH1 SPATA13 ERP27 COLEC11 MERTK DOK7 MAST1 TRMT9B SCGB1A1 H3C10 MEGF6 PI16 BTN3A2 EPCAM CTSS CPNE1 CPLX1 PPM1H IL12A PSMB10 STYK1 SLC29A3 LCP1 ANGPT4 CDC42EP3 SORBS1 RTP4
Column: 41598_2024_67808_MOESM1_ESM.pdf-68-ENSG00000160345; 41598_2024_67808_MOESM1_ESM.pdf-68-C9orf116

Genes (14): ACSL5 EXOC3L4 WDR72 MAGEA4 NUP210 ALPP GBP4 OLR1 CFI MMP13 ATOH8 TRPM2 SPOCK3 C16orf54
Column: 41598_2024_67808_MOESM1_ESM.pdf-74-HGNC_symbol

Genes (11): KCNH4 SYT15 RHOBTB3 NBEA MUC4 PCDHGB1 DISP2 AMTN KRTAP4-1 SECTM1 INHBB
Column: 41598_2024_67808_MOESM1_ESM.pdf-75-Unnamed_0

Genes (10): IQCE HOXB7 BIRC3 VTCN1 ADAM28 ABCD1 GATA6 THSD7B TMEM71 NR5A2
Column: 41598_2024_67808_MOESM1_ESM.pdf-76-Unnamed_0

Genes (12): TBC1D10C PLAAT3 B3GNT7 H2BC9 CATSPER1 SLC5A12 CCDC85A TAS2R38 ANK1 IGF2BP1 CFHR3 SVEP1
Column: 41598_2024_67808_MOESM1_ESM.pdf-77-Unnamed_0

Genes (14): LHX1 SUSD3 CSAG3 SORCS2 TMPRSS3 TSPAN2 BOLL NEURL3 SNCAIP GBP7 ALDH3B1 SUSD2 FAM178B TNFAIP2
Column: 41598_2024_67808_MOESM1_ESM.pdf-78-Unnamed_0

Genes (10): ADD2 CLDN3 CDH18 IL12RB1 SUSD1 SPP1 IRF1 SPTA1 GRIN2D RGL3
Column: 41598_2024_67808_MOESM1_ESM.pdf-79-Unnamed_0

Genes (11): FRMD3 DAGLA EFHD1 APOL3 TTC6 PIGR CCDC87 UNC13D H3C8 OR2B6 LGALS9
Column: 41598_2024_67808_MOESM1_ESM.pdf-80-Unnamed_0

Genes (9): PHF2 ZIC2 CCN6 PLCB1 UNC93B1 MAFA IGFBP3 PLCXD3 ERBB4
Column: 41598_2024_67808_MOESM1_ESM.pdf-81-Unnamed_0

Genes (8): TSPAN12 EDIL3 ZNF782 SIX2 TBX1 FOXA1 FGF13 NOS1AP
Column: 41598_2024_67808_MOESM1_ESM.pdf-82-Unnamed_0

Genes (8): RAB19 HPDL APOLD1 NXNL2 TMEM255A KIAA0319 ZHX2 RHPN2
Column: 41598_2024_67808_MOESM1_ESM.pdf-83-Unnamed_0

Genes (9): CAGE1 DUSP9 ACOT4 MAPK8IP1 NKX2-5 MTARC2 NPTXR HOXB13 ABHD11
Column: 41598_2024_67808_MOESM1_ESM.pdf-84-Unnamed_0

Genes (10): CYTH4 FOXB1 PLCL1 GABRA3 CASP2 RAB39A HHIPL2 CD38 CCRL2 PTPRH
Column: 41598_2024_67808_MOESM1_ESM.pdf-85-Unnamed_0

Genes (10): PLAAT4 HSD17B3 MPPED1 RGS6 OXTR HOXA10 PDZK1 DMBX1 PAX5 TMPRSS2
Column: 41598_2024_67808_MOESM1_ESM.pdf-86-Unnamed_0

Genes (10): P2RX5 ALOX5 PDX1 SOAT2 FAM20C ESAM NPBWR1 TAPBPL PLAT TBX4
Column: 41598_2024_67808_MOESM1_ESM.pdf-87-Unnamed_0

Genes (9): ELMO1 NRGN SCHIP1 MYO5C PFKFB3 NR4A1 H2AC11 BCL2L14 TPRN
Column: 41598_2024_67808_MOESM1_ESM.pdf-88-Unnamed_0

Genes (7): RNF224 CELSR3 GPRC5B LANCL2 JRK GUSB ZBP1
Column: 41598_2024_67808_MOESM1_ESM.pdf-89-Unnamed_0

Genes (9): SOWAHA CD69 PLCE1 LEKR1 IQSEC3 SHH APOL1 ZNF556 DYNLT2
Column: 41598_2024_67808_MOESM1_ESM.pdf-90-Unnamed_0

Genes (9): PRAME RASSF4 SYT12 DIPK1B WNK2 IL1RAPL2 CYP26A1 ATF7IP2 ANKRD10
Column: 41598_2024_67808_MOESM1_ESM.pdf-91-Unnamed_0

Genes (12): ACOT1 FOXK1 HOXB8 KLRC2 ZIC5 MPPED2 SAMD15 MUC16 CABLES1 FAM133A PTGIS BMP3
Column: 41598_2024_67808_MOESM1_ESM.pdf-92-Unnamed_0

Genes (9): PAX9 SLCO6A1 EPS8 DGKB RARB LIF CEP70 CCL5 ID3
Column: 41598_2024_67808_MOESM1_ESM.pdf-93-Unnamed_0

Genes (12): ANKRD1 ELFN2 NALCN SAA2 KCNQ1 MEST PIWIL2 AOC1 EPHA6 TMEM130 RP1L1 SLC16A14
Column: 41598_2024_67808_MOESM1_ESM.pdf-94-Unnamed_0

Genes (10): HTRA3 KLHDC7A UNC5C KRT81 THEM6 HOXB6 NTRK2 WNT7B UCP3 TMEM169
Column: 41598_2024_67808_MOESM1_ESM.pdf-95-Unnamed_0

Genes (12): PALM3 RCSD1 LIMS2 SEMA3D CDH23 STAT5A ULBP2 CGB5 IGFBP6 RAB17 HOXA4 RGPD2
Column: 41598_2024_67808_MOESM1_ESM.pdf-96-Unnamed_0

Genes (11): DLX4 PACSIN1 TSPAN15 LONRF3 NKX2-8 MAMDC2 ASB2 SPDYE1 GLRA3 DMRT2 H2BC17
Column: 41598_2024_67808_MOESM1_ESM.pdf-97-Unnamed_0

Genes (11): GRIA2 ABO SEC14L4 PKN1 SLFN14 LDB3 GDA EPB41L1 CSF1 SARM1 EMID1
Column: 41598_2024_67808_MOESM1_ESM.pdf-98-Unnamed_0

Genes (9): ADAM22 SLC16A12 BMF CBY2 TCIRG1 FAT4 SLC41A2 ACOT2 TMEM145
Column: 41598_2024_67808_MOESM1_ESM.pdf-99-Unnamed_0

Genes (9): KIF5C SYT13 VIT SLC34A3 HPD GPRC5A ARHGDIB CYP24A1 ELAPOR1
Column: 41598_2024_67808_MOESM1_ESM.pdf-100-Unnamed_0

Genes (10): MAB21L1 NEDD9 ATP2A3 CPNE5 GFI1 MNX1 ATP6V0A4 COL28A1 DGKG STK32C
Column: 41598_2024_67808_MOESM1_ESM.pdf-101-Unnamed_0

Genes (11): CFAP91 SCN5A EPHA3 SLC15A3 NLGN4X PDGFD IL15RA GCNT1 ATP6V1B1 BANK1 SRGAP1
Column: 41598_2024_67808_MOESM1_ESM.pdf-102-Unnamed_0

Genes (10): MMP11 CSF1R ZNF92 CDH5 MB FAM181B GPR17 SYTL3 PILRB KCNN4
Column: 41598_2024_67808_MOESM1_ESM.pdf-103-Unnamed_0

Genes (10): B4GALT5 KYNU ELOVL2 DRD1 TCTN2 LRP1B PSMB9 MDK HAUS7 TRIM55
Column: 41598_2024_67808_MOESM1_ESM.pdf-104-Unnamed_0

Genes (11): CLEC12A CD200R1L GPR146 CARNS1 CD74 CRISPLD1 LRRC61 PPT1 SLC46A1 ERICH3 ZSWIM5
Column: 41598_2024_67808_MOESM1_ESM.pdf-105-Unnamed_0

Genes (9): AOPEP APIP FSTL5 SLCO1B3 SEMA3B ID2 NMNAT2 SELL NR6A1
Column: 41598_2024_67808_MOESM1_ESM.pdf-106-Unnamed_0

Genes (10): STMN3 RPRM PIERCE1 SLC29A3 FAM50B SPATA13 SUCNR1 EPCAM ERP27 PSMB10
Column: 41598_2024_67808_MOESM1_ESM.pdf-107-Unnamed_0

Genes (10): PPM1H FUT9 PRTG DOK7 TMEM191C KCNT2 FAM151A MYPN LCP1 CDC42EP3
Column: 41598_2024_67808_MOESM1_ESM.pdf-108-Unnamed_0

Genes (9): PTCH1 CPLX1 ULBP3 ACOT11 STYK1 HHIP MERTK RTP4 PI16
Column: 41598_2024_67808_MOESM1_ESM.pdf-109-Unnamed_0

Genes (9): TFEC COLEC11 ARRDC2 CPNE1 MAST1 ANGPT4 CTSS CD47 DISC1
Column: 41598_2024_67808_MOESM1_ESM.pdf-110-Unnamed_0

Genes (9): H3C10 SORBS1 BTN3A2 HECW2 SNAP91 IL12A SCGB1A1 TMEM185B MEGF6
Column: 41598_2024_67808_MOESM1_ESM.pdf-111-Unnamed_0

Paper: PMC11266547
